Paper: PMC11894076 (part 2 of 3)
Gene lists read by software from the paper's tables and supplementary files (Rummagene). Names were converted to human gene symbols, whatever the organism studied; row order is not kept.

Column: 41467_2025_57668_MOESM4_ESM.xlsx-Figure_3A-CD4_T_cells
Genes (651): ABCA1, ABL2, ABRACL, ACP5, ACSL1, ACSL4, ACTN1, ADAR, ADARB2, AHR, AIF1, AKNA, ALAS1, ALCAM, ALDH2, ALOX5, ALOX5AP, ANK3, ANPEP, ANXA1, ANXA5, APLP2, APOC1, APOC2, APOE, AQP9, AREG, ARHGAP10, ARHGAP18, ARHGDIB, ARL8B, ARRDC4, ASAH1, ASAP1, ASPH, ATF3, ATP13A3, ATP2B1, ATP6V0B, ATP6V1F, ATP8A1, ATP8B4, B2M, B3GNT5, B4GALT5, BAG1, BASP1, BCL2, BCL2A1, BID, BRI3, BRK1, BST2, BTG2, BTN3A2, C1QA, C1QB, C1QC, C5AR1, CAPG, CBLB, CCDC88A, CCL18, CCL2, CCL20, CCL24, CCL4, CCL5, CCND3, CD14, CD2, CD36, CD3E, CD52, CD53, CD63, CD68, CD7, CD74, CD83, CD86, CD9, CD99, CDK14, CDK2AP2, CDKN1A, CDV3, CEBPB, CES1, CFD, CHST12, CISH, CKLF, CLEC2B, CLEC2D, CLEC5A, CLEC7A, CLIC4, CLNS1A, CLU, CMPK2, CNOT6L, CNP, CORO1C, COXFA4L3, CREB5, CREG1, CRIP1, CRIP2, CSF1, CSF2RA, CST3, CST7, CSTB, CTLA4, CTNNB1, CTSB, CTSC, CTSD, CTSH, CTSL, CTSS, CTSW, CTSZ, CXCL1, CXCL16, CXCL2, CXCL3, CXCL5, CXCL8, CXCR4, CXCR6, CYBB, CYP1B1, CYP27A1, DAB2, DAPK1, DAZAP2, DDX60, DENND5A, DIAPH2, DMXL2, DNAJC3, DOCK4, DOT1L, DPP7, DRAM1, DRAP1, DST, DTX3L, DUSP4, DUSP6, DYNLT1, EEF2, EFHD2, EIF2AK2, ELF1, EMB, EMP1, EMP3, ENG, EPB41L3, EPSTI1, EREG, ETS2, ETV7, EVI2A, EVI2B, EZR, FABP3, FABP4, FABP5, FBP1, FCER1G, FCGR2A, FCGR3A, FCGRT, FGR, FKBP5, FMNL2, FN1, FNDC3B, FNIP2, FOXO3, FTH1, FTL, FYB1, FYN, G0S2, GBP4, GIMAP4, GIMAP5, GIMAP7, GLA, GLIPR1, GLIPR2, GLUL, GM2A, GPAT3, GPNMB, GPX4, GRINA, GRN, GSN, GSTK1, GSTO1, GZMA, GZMB, GZMM, HAVCR2, HBB, HCK, HELB, HELZ2, HERC5, HERC6, HERPUD1, HIPK2, HLA-A, HLA-B, HLA-C, HLA-DMA, HLA-DPA1, HLA-DPB1, HLA-DQA1, HLA-DRA, HLA-DRB1, HLA-DRB5, HMGA1, HMGB1, HMGN2, HMOX1, HOPX, HSH2D, HSPA1A, HSPB1, ICAM1, ICAM3, IER3, IFI16, IFI30, IFI35, IFI44, IFI44L, IFI6, IFIH1, IFIT1, IFIT2, IFIT3, IFIT5, IFITM1, IFITM2, IFNG, IFNGR2, IGF2R, IGSF6, IL10RA, IL1B, IL1RN, IL2RG, IL3RA, IL4I1, IL7R, IMPDH2, INHBA, IQGAP2, IRAK2, IRAK3, IRF7, IRF9, ISG15, ISG20, ITGAX, ITGB8, ITK, ITM2A, JARID2, JUN, KDM6B, KIF1B, KMO, KYNU, LACTB, LAIR1, LAP3, LDHA, LEPROTL1, LGALS1, LGALS3, LHFPL2, LILRB4, LMNA, LPL, LPP, LRP1, LSAMP, LST1, LTA4H, LTB, LY6E, LYN, LYZ, MAFB, MAFF, MAP2K3, MARCKS, MARCO, MCEMP1, MGLL, MGST1, MITF, MMP19, MPP1, MRC1, MRPS6, MS4A7, MSC, MSN, MSR1, MT-ATP8, MT-CO1, MT-CO2, MT-CO3, MT-CYB, MT-ND3, MT-ND4, MT-ND4L, MT-ND5, MT1E, MT1G, MT1H, MT1M, MT1X, MT2A, MVD, MX1, MX2, MXRA7, MYADM, MYL12A, MYO1E, MYOF, N4BP1, NAMPT, NAPA, NCEH1, NCF2, NCR3, NFE2L2, NFKB1, NFKBID, NINJ1, NMI, NPC2, NR1H3, NR3C1, NR4A1, NRIP1, NRP1, NRP2, NT5C3A, NUB1, NUMB, OAS1, OAS2, OAS3, OASL, OGFR, OGFRL1, OLR1, OSBPL8, OTUD1, PALLD, PARP10, PARP12, PARP14, PARP8, PARP9, PAXX, PBX4, PDCD1, PDCL3, PDE3B, PDE4D, PDE4DIP, PDLIM5, PDXK, PEA15, PGD, PGK1, PHACTR1, PHF11, PHLDA1, PID1, PIK3R5, PILRA, PIM3, PITPNC1, PKIA, PLA2G7, PLAAT4, PLAUR, PLBD1, PLD3, PLEK, PLIN2, PLP2, PLSCR1, PLXDC2, PML, PNPT1, PNRC1, PPARG, PPDPF, PPIF, PPM1K, PPP1R16B, PPP2R5C, PRKCQ, PSAP, PSD3, PSMB8, PSMB9, PSME1, PSME2, PSMG2, PTGER4, PTPN12, PTPN6, PTPRC, PTPRCAP, PTPRE, PTPRJ, R3HDM4, RAB31, RABAC1, RABGEF1, RAPGEF1, RAPGEF2, RASAL2, RASGEF1B, RBM38, RBM47, RBP4, RCAN1, REL, RETN, RIGI, RIT1, RNASE1, RNF130, RNF144B, RNF213, RPS26, RPS9, RSAD2, RTN4, RTP4, RUNX1, S100A13, S100A6, S100A8, S100A9, S1PR4, SAMD9, SAMD9L, SARAF, SCAND3, SCD, SCGB1A1, SCGB3A1, SDC2, SDCBP, SEMA3C, SERPINA1, SERPINB2, SERPING1, SGK1, SGMS2, SH3BP5, SHFL, SHISA5, SIRPA, SLA2, SLC11A1, SLC16A10, SLC27A2, SLC43A2, SLC43A3, SLC7A11, SLC8A1, SLFN5, SLPI, SMAP2, SMCHD1, SMOX, SMS, SNTB1, SOCS3, SOD2, SP100, SP110, SP140, SPAG9, SPATS2L, SPHK1, SPI1, SPINK1, SPP1, SPSB3, SQSTM1, SRGN, SRSF2, SRSF7, SRXN1, STAT1, STK4, STOM, STX11, SYNE2, SYTL1, SYTL2, SYTL3, TAP1, TBCB, TECR, TFEC, TFRC, TGFBI, THBD, TIMP1, TIMP2, TM4SF19, TMEM59, TMSB10, TNFAIP2, TNFAIP6, TNFSF14, TNS3, TPM4, TPP1, TRAF1, TRANK1, TREM1, TREM2, TRIM21, TRIM22, TRIO, TSC22D3, TSPAN2, TUBA4A, TXN, TXNRD1, TYROBP, UBE2E2, UBE2L6, UCP2, USP12, USP18, VCAN, VIM, VSIG4, WARS1, WTAP, XAF1, XAGE1A, XAGE1B, XAGE2, XAGE3, XAGE5, XCR1, XKR3, XKR5, XKR7, XPNPEP2, YBX2, YBX3, YPEL3, YWHAB, ZAN, ZBP1, ZBTB8B, ZC2HC1B, ZCCHC12, ZCCHC13, ZDHHC22, ZEB2, ZFHX4, ZFP36, ZFP36L2, ZFP42, ZFYVE16, ZG16, ZIC1, ZIC2, ZIC3, ZIC4, ZIC5, ZIM2, ZIM3, ZMIZ1, ZNF114, ZNF214, ZNF280A, ZNF311, ZNF385B, ZNF415, ZNF423, ZNF454, ZNF474, ZNF479, ZNF488, ZNF492, ZNF534, ZNF536, ZNF556, ZNF560, ZNF648, ZNF660, ZNF662, ZNF676, ZNF679, ZNF705A, ZNF705B, ZNF705D, ZNF705G, ZNF716, ZNF723, ZNF727, ZNF728, ZNF729, ZNF730, ZNF732, ZNF735, ZNF835, ZNF860, ZNF878, ZNF98, ZNF99, ZNRF4, ZP1, ZP2, ZP4, ZPBP, ZSCAN1, ZSCAN10, ZSCAN23, ZSCAN4, ZSCAN5B, ZSCAN5C, ZSWIM2

Column: 41467_2025_57668_MOESM4_ESM.xlsx-Figure_3A-CD8_T_cells
Genes (598): ABCG1, ACP5, ADAR, AIF1, ALCAM, ALDH2, ANTXR2, ANXA1, APOBEC3C, APOC1, APOC2, APOE, ATP2B4, AUP1, B3GNT5, BAG1, BLZF1, BRI3, BST2, BTG2, C12orf75, C1QA, C1QB, C1QC, C5AR1, CAPG, CCL18, CCL20, CCL3, CCL4, CCL4L2, CCL5, CCND3, CCR6, CD40LG, CD68, CD74, CD8A, CD9, CD99, CDK14, CES1, CFD, CHST12, CISH, CLEC2B, CLEC2D, CMPK2, CRIP2, CSF1, CSF2, CST3, CSTB, CTSB, CTSC, CTSD, CTSL, CTSS, CTSW, CTSZ, CXCL16, CXCL3, CXCL5, CXCL8, CXCR4, CYBB, CYP27A1, CYRIB, DDIT4, DDX60, DDX60L, DENND5A, DRAP1, DST, DUSP1, DUSP6, DYNLT1, EEF1A1, EEF2, EGR2, EIF2AK2, EMP3, EOLA2, EPSTI1, EVI2B, FABP3, FABP4, FABP5, FBP1, FCER1G, FCGR2A, FCGR3A, FCGRT, FKBP5, FMNL2, FN1, FNDC3B, FTH1, FTL, GBP1, GDI2, GIMAP1, GNLY, GPCPD1, GPNMB, GRN, GSN, GSTO1, GZMB, GZMM, H1-10, HAVCR2, HBB, HELB, HELZ2, HERC5, HERC6, HLA-DPA1, HLA-DRA, HLA-DRB1, HMGN3, HMOX1, HOPX, HSH2D, HSP90AA1, IFI16, IFI27, IFI30, IFI35, IFI44, IFI44L, IFI6, IFIH1, IFIT1, IFIT2, IFIT3, IFIT5, IFITM1, IFITM2, IFNG, IKZF3, IL1RN, IL2, IL21, IL4I1, INHBA, IRF7, IRF9, ISG15, ISG20, ITGA1, ITGAE, ITGB8, KLRB1, KLRC1, KLRD1, KLRK1, KYNU, LAP3, LEPROTL1, LGALS3, LIPA, LOC102724594, LPL, LPP, LRRN3, LSAMP, LTA, LTA4H, LTB, LY6E, LYZ, MARCO, MCEMP1, MDFIC, MMP19, MRC1, MS4A7, MSR1, MT-ATP8, MT-CO1, MT-CO2, MT-CO3, MT-CYB, MT-ND3, MT-ND4L, MT-ND5, MT1G, MVD, MX1, MX2, MZT2A, N4BP1, NAPA, NFKBID, NKG7, NOP58, NPC2, NR4A1, NR4A3, NRP1, NT5C3A, NUB1, OAS1, OAS2, OAS3, OASL, OLR1, PARD6G, PARP10, PARP14, PARP8, PARP9, PDE3B, PDE4B, PDE4DIP, PGK1, PHF11, PHLDA1, PI4K2B, PLAUR, PLBD1, PLEK, PLSCR1, PML, PNPT1, PPARG, PPDPF, PPM1K, PPP2R5C, PRF1, PSAP, PSD3, PSMC3, PSME2, PTPN6, PTPRCAP, PTPRM, RAB11FIP1, RAB27A, RABAC1, RASAL2, RBP4, RETN, RHOB, RIGI, RIPK1, RNF130, RPL12, RPLP0, RPS26, RPS9, RSAD2, RTP4, RUNX1, S100A9, SAMD3, SAMD9, SAMD9L, SAT1, SCAND3, SCD, SCGB1A1, SCGB3A1, SDCBP, SERPINA1, SERPING1, SH3BP1, SHFL, SHISA5, SLA, SLA2, SLC11A1, SLC16A3, SLC27A2, SLFN5, SMAP2, SMCHD1, SNX10, SOCS3, SOD2, SP100, SP110, SPAG9, SPATS2L, SPI1, SQSTM1, SRRT, SRSF2, SSR3, STAT1, SVIL, TAP1, TBC1D10C, TBCD, TFRC, THBD, TM4SF19, TNF, TNFSF14, TNFSF8, TNFSF9, TPM4, TRANK1, TREM1, TRIM22, TSC22D3, TUBA4A, TYROBP, UBE2L5, UBE2L6, UBE2QL1, UBE2U, UBL4B, UBQLN3, UBTFL1, UCMA, UCN2, UCN3, UCP1, UCP2, UGT1A1, UGT1A10, UGT1A3, UGT1A4, UGT1A5, UGT1A6, UGT1A7, UGT1A8, UGT1A9, UGT2A1, UGT2A2, UGT2A3, UGT2B10, UGT2B11, UGT2B15, UGT2B28, UGT2B4, UGT2B7, UGT3A1, UGT3A2, ULBP1, UMOD, UNC13C, UNC5A, UNC79, UNC80, UNC93A, UNCX, UPB1, UPK3A, UQCRHL, URAD, UROC1, USH1C, USH1G, USH2A, USP17L1, USP17L10, USP17L11, USP17L12, USP17L13, USP17L15, USP17L17, USP17L18, USP17L19, USP17L2, USP17L20, USP17L21, USP17L22, USP17L23, USP17L24, USP17L25, USP17L26, USP17L27, USP17L28, USP17L29, USP17L3, USP17L30, USP17L4, USP17L5, USP17L7, USP17L8, USP18, USP26, USP29, USP43, UTF1, UTP14C, UTS2B, UTS2R, VANGL2, VASH2, VAX1, VAX2, VCX, VCX2, VCX3A, VCX3B, VCY, VCY1B, VEGFC, VENTX, VGF, VGLL1, VGLL2, VHLL, VIP, VIPR1, VIT, VN1R2, VN1R4, VNN1, VPREB1, VPREB3, VRTN, VSIG10L2, VSIG2, VSIR, VSNL1, VSTM1, VSTM2A, VSTM2B, VSTM4, VSTM5, VSX1, VSX2, VTCN1, VWA1, VWA3A, VWA3B, VWA5B1, VWA5B2, VWC2, VWC2L, VXN, WASF1, WASF3, WDR17, WDR31, WDR62, WDR72, WDR87, WDR97, WEE2, WFDC1, WFDC10A, WFDC11, WFDC12, WFDC13, WFDC5, WFDC6, WFDC8, WFDC9, WFIKKN2, WIF1, WNK2, WNK3, WNK4, WNT10B, WNT16, WNT2, WNT3, WNT3A, WNT4, WNT5A, WNT6, WNT7B, WNT8A, WNT9B, WSCD1, WSCD2, WT1, WTIP, WWC1, XAF1, XAGE1A, XAGE1B, XAGE2, XAGE3, XAGE5, XCL1, XCR1, XDH, XG, XK, XKR3, XKR4, XKR5, XKR7, XKRX, XPNPEP2, XRCC6, YBX3, YIPF7, YY2, ZAN, ZAR1, ZAR1L, ZBBX, ZBP1, ZC2HC1B, ZC3H12D, ZCCHC12, ZCCHC13, ZDHHC1, ZDHHC22, ZFHX4, ZFP2, ZFP36L1, ZFP36L2, ZFP42, ZFPM2, ZFYVE9, ZG16, ZG16B, ZIC1, ZIC2, ZIC3, ZIC4, ZIC5, ZIM2, ZIM3, ZMAT4, ZNF112, ZNF114, ZNF132, ZNF135, ZNF157, ZNF205, ZNF214, ZNF215, ZNF233, ZNF280A, ZNF285, ZNF311, ZNF334, ZNF385B, ZNF385C, ZNF385D, ZNF404, ZNF415, ZNF423, ZNF454, ZNF462, ZNF471, ZNF474, ZNF479, ZNF488, ZNF491, ZNF521, ZNF534, ZNF536, ZNF560, ZNF572, ZNF578, ZNF608, ZNF618, ZNF648, ZNF660, ZNF662, ZNF667, ZNF676, ZNF679, ZNF683, ZNF695, ZNF705B, ZNF705D, ZNF705G, ZNF711, ZNF716, ZNF723, ZNF727, ZNF728, ZNF729, ZNF730, ZNF732, ZNF735, ZNF750, ZNF774, ZNF804B, ZNF843, ZNF860, ZNF883, ZNF98, ZNF99, ZNFX1, ZNRF4, ZP1, ZP2, ZP4, ZPBP2, ZSCAN1, ZSCAN10, ZSCAN4, ZSCAN5B, ZSCAN5C, ZSWIM2

Column: 41467_2025_57668_MOESM4_ESM.xlsx-Figure_3A-NK_cells
Genes (533): ACTB, ANXA5, APOC1, APOE, ATP5F1E, BST2, BTN3A2, C1QA, C1QB, C1QC, CCL18, CCL20, CCL4, CD3E, CD40LG, CD52, CD68, CD7, CD74, CDK14, CHST12, CISH, CLEC2B, CMPK2, CSF1, CSF2, CSTB, CTSB, CTSC, CTSD, CTSL, CTSS, CTSW, CTSZ, CXCL5, CXCL8, CXCR4, CYTIP, DRAP1, DST, EEF2, EGR2, EIF2AK2, EPSTI1, FABP4, FABP5, FBP1, FMNL2, FN1, FTH1, FTL, GNLY, GSN, HELZ2, HERC5, HLA-A, HLA-DPA1, HLA-DPB1, HLA-DQA1, HLA-DRA, HLA-DRB1, HMOX1, HSH2D, IFI16, IFI30, IFI44, IFI6, IFIH1, IFIT1, IFIT2, IFIT3, IFITM1, IFNG, IL1RN, IL2, IL21, IL32, INHBA, IRF7, IRF9, ISG15, ISG20, ITGB8, KLRK1, LGALS3, LGALS3BP, LSAMP, LY6E, LYZ, MARCO, MME, MSR1, MT-ATP8, MT-CO1, MT-CO2, MT-CO3, MT-CYB, MT-ND3, MT-ND4L, MT1E, MT1G, MX1, MX2, N4BP1, NR4A1, NR4A3, OAS1, OAS2, OAS3, OASL, ODAD4, PARP8, PHLDA1, PLA2G2C, PLSCR1, PPARG, PPM1K, PSAP, RASAL2, RBP4, RIGI, RORC, RPS26, RSAD2, S100A6, SAMD9L, SAT1, SCAND3, SCD, SCGB3A1, SERPINA1, SERPING1, SP100, SRSF2, STAT1, TAP1, TFRC, TNF, TREM1, TSC22D3, TSGA10IP, TSGA13, TSHB, TSKU, TSPAN10, TSPAN12, TSPAN16, TSPO2, TSPY1, TSPY10, TSPY2, TSPY3, TSPY4, TSPY8, TSPY9, TSPYL6, TSSK1B, TSSK2, TSSK3, TSSK4, TTBK1, TTC16, TTC21A, TTC29, TTC34, TTC36, TTC39A, TTC6, TTC9B, TTK, TTLL11, TTLL13, TTLL2, TTLL6, TTLL8, TTLL9, TTPA, TTR, TTYH1, TUBA3C, TUBA3D, TUBA3E, TUBA4B, TUBAL3, TUBB1, TUBB4A, TUBB8, TUBB8B, TULP1, TUNAR, TUSC3, TVP23A, TWIST1, TWIST2, TXNDC2, TXNDC8, TXNRD3, TYR, TYRO3, TYRP1, UBE2L5, UBE2L6, UBE2QL1, UBE2U, UBL4B, UBQLN3, UBQLNL, UBTFL1, UBXN1, UBXN10, UCMA, UCN, UCN3, UCP1, UGT1A1, UGT1A10, UGT1A3, UGT1A4, UGT1A5, UGT1A6, UGT1A7, UGT1A8, UGT1A9, UGT2A1, UGT2A2, UGT2A3, UGT2B10, UGT2B11, UGT2B15, UGT2B17, UGT2B28, UGT2B4, UGT2B7, UGT3A1, UGT3A2, UGT8, ULBP3, UMOD, UMODL1, UNC13A, UNC13C, UNC45B, UNC5A, UNC5C, UNC79, UNC80, UNC93A, UNCX, UPB1, UPK1A, UPK1B, UPK2, UPK3A, UPK3B, UPP2, UQCRHL, URAD, UROC1, USH1C, USH1G, USH2A, USP17L1, USP17L10, USP17L11, USP17L12, USP17L13, USP17L15, USP17L17, USP17L18, USP17L19, USP17L2, USP17L20, USP17L21, USP17L22, USP17L23, USP17L24, USP17L25, USP17L26, USP17L27, USP17L28, USP17L29, USP17L3, USP17L30, USP17L4, USP17L5, USP17L7, USP17L8, USP18, USP2, USP26, USP29, USP43, USP44, USP50, USP6, UTF1, UTP14C, UTS2, UTS2B, UTS2R, VANGL2, VASH2, VAT1L, VAX1, VCAN, VCX, VCX2, VCX3A, VCX3B, VCY, VCY1B, VEGFD, VENTX, VEPH1, VGF, VGLL1, VGLL2, VHLL, VIL1, VIP, VIPR1, VIT, VN1R1, VN1R2, VN1R4, VNN1, VPREB1, VPREB3, VPS37D, VRTN, VSIG1, VSIG10, VSIG10L, VSIG10L2, VSIG2, VSNL1, VSTM1, VSTM2A, VSTM2B, VSTM4, VSTM5, VSX1, VSX2, VTCN1, VWA1, VWA3A, VWA3B, VWA5B1, VWA5B2, VWC2, VWC2L, VWCE, VWF, VXN, WASF3, WDR17, WDR31, WDR38, WDR49, WDR64, WDR72, WDR87, WDR88, WEE2, WFDC1, WFDC10A, WFDC10B, WFDC11, WFDC12, WFDC13, WFDC3, WFDC5, WFDC6, WFDC8, WFDC9, WFIKKN2, WIF1, WNK2, WNK3, WNK4, WNT10B, WNT16, WNT2, WNT3, WNT3A, WNT4, WNT5A, WNT6, WNT7A, WNT7B, WNT8A, WNT8B, WNT9B, WSCD1, WSCD2, WT1, WTIP, WWC1, XAF1, XAGE1A, XAGE1B, XAGE2, XAGE3, XAGE5, XCL2, XCR1, XDH, XIRP1, XKR3, XKR4, XKR5, XKR7, XKR9, XKRX, XPNPEP2, YBX2, YIPF7, YJEFN3, YY2, ZAN, ZAR1, ZAR1L, ZBP1, ZBTB12, ZBTB8B, ZC2HC1B, ZC2HC1C, ZCCHC13, ZDHHC1, ZDHHC22, ZFHX4, ZFP2, ZFP42, ZFP57, ZFP92, ZFPM2, ZG16, ZG16B, ZIC1, ZIC2, ZIC3, ZIC4, ZIC5, ZIM2, ZIM3, ZMAT4, ZMYND12, ZNF114, ZNF117, ZNF165, ZNF177, ZNF20, ZNF205, ZNF214, ZNF215, ZNF233, ZNF280A, ZNF285, ZNF30, ZNF311, ZNF334, ZNF385B, ZNF385C, ZNF391, ZNF404, ZNF423, ZNF436, ZNF442, ZNF454, ZNF467, ZNF469, ZNF474, ZNF479, ZNF488, ZNF491, ZNF492, ZNF501, ZNF534, ZNF536, ZNF556, ZNF560, ZNF572, ZNF608, ZNF619, ZNF625, ZNF648, ZNF658, ZNF660, ZNF662, ZNF667, ZNF676, ZNF679, ZNF69, ZNF703, ZNF705A, ZNF705B, ZNF705D, ZNF705G, ZNF711, ZNF716, ZNF723, ZNF727, ZNF728, ZNF729, ZNF730, ZNF732, ZNF735, ZNF750, ZNF774, ZNF804B, ZNF843, ZNF860, ZNF878, ZNF90, ZNF98, ZNF99, ZNRF4, ZP1, ZP2, ZP3, ZP4, ZPBP, ZPBP2, ZPLD1, ZSCAN1, ZSCAN10, ZSCAN20, ZSCAN23, ZSCAN4, ZSCAN5B, ZSCAN5C, ZSWIM2, ZYG11A

Column: 41467_2025_57668_MOESM4_ESM.xlsx-Figure_8D-variable
Genes (13): CCL20, CCL3, CCL3L1, CCL4, CCL4L2, CXCL2, IER3, IL1A, IL1B, IL6, NFKBIZ, TNF, TNFAIP6

Column: 41467_2025_57668_MOESM4_ESM.xlsx-Figure_8E-HC_Mtb
Genes (42): ABCA1, B4GALT1, B4GALT5, CD69, CLCF1, CXCL1, CXCL10, CXCL2, DUSP1, DUSP5, ETS2, F3, FOSL2, G0S2, GEM, IER3, IL23A, IL6, MAP2K3, MAP3K8, MARCKS, MSC, NAMPT, NFKB1, NFKB2, PHLDA1, PLAUR, PLPP3, PTGS2, PTX3, REL, RELA, RELB, RNF19B, SLC16A6, SLC2A3, SLC2A6, SNN, SPHK1, SPSB1, TNFAIP2, TNFAIP8

Column: 41467_2025_57668_MOESM4_ESM.xlsx-Supplimentary_Fig_2A-The_seurat_data_to_generate_the_UMAP_have_been_uploaded_to_the_Github_page_https_github_com_prashantbajpai_Human_BAL_10x_analysis
Genes (21): CD14, CD1C, CD207, CD3D, CD3E, CD3G, CD4, CD68, CD79A, CD8A, FCGR3A, FOXP3, GNLY, ITGAM, LYZ, MARCO, MS4A1, MUC5AC, PRF1, S100A8, S100A9

Column: 41467_2025_57668_MOESM4_ESM.xlsx-Supplimentary_Fig_2D-HC_MTB_vs_HC
Genes (1054): ABCA1, ABL2, ABRACL, ABTB2, ACAP1, ACOD1, ACOT1, ACOT2, ACP5, ACSL1, ACSL3, ACSL4, ACSL5, ACTB, ACTG1, ACTN1, ADAM17, ADCY3, ADH5, ADK, ADM, ADORA2B, AFF4, AGFG1, AGO2, AHNAK, AHR, AIF1, AKAP13, AKR1A1, AKR1B1, AKR1C2, AKT3, ALCAM, ALDH1A1, ALDH2, ALOX5, ALOX5AP, ANAPC16, ANKLE2, ANKRD28, ANKRD44, ANP32A, ANP32B, ANPEP, ANXA1, ANXA4, ANXA5, ANXA6, AP2S1, APEX1, APOC1, APOC2, APOL4, AQP3, AQP9, ARC, AREG, ARFGAP3, ARHGAP15, ARHGAP18, ARHGAP30, ARHGDIB, ARHGEF2, ARID4B, ARID5B, ARIH1, ARL2, ARL6IP1, ARL6IP4, ARL6IP5, ARL8B, ARLN, ARPC1B, ARPC3, ARPC5, ARRB2, ASAP1, ASH1L, ASPH, ATF3, ATF4, ATM, ATP13A3, ATP1A1, ATP1B3, ATP2B1, ATP5F1A, ATP5F1D, ATP5IF1, ATP5MC2, ATP5MG, ATP5MJ, ATP5PB, ATP5PF, ATP6V0D2, B3GNT5, B4GALT1, B4GALT5, BACH1, BAG3, BASP1, BAZ1A, BBLN, BCL2A1, BCL3, BEST1, BHLHE41, BID, BIRC3, BLOC1S1, BPIFA1, BPIFB1, BRAF, BRD2, BRI3, BRK1, BST2, BTG1, BTG3, BZW1, C1QB, C1QC, C1orf162, CA2, CALM2, CAMK2D, CAP1, CARD16, CASP1, CAT, CBLB, CCDC107, CCDC200, CCDC85B, CCDC88A, CCDC93, CCL20, CCL22, CCL3, CCL3L1, CCL4, CCL4L2, CCL5, CCND3, CCNL1, CCR7, CCRL2, CD14, CD2, CD274, CD276, CD37, CD3D, CD3E, CD40LG, CD44, CD48, CD52, CD55, CD7, CD81, CD82, CD83, CDC42, CDK14, CDKN1A, CDV3, CELF2, CEMIP2, CFLAR, CHCHD10, CHD1, CHD2, CHMP1B, CHMP4B, CHURC1, CIAO2A, CIITA, CIMIP1, CISD3, CISH, CITED2, CKLF, CKS2, CLCF1, CLDN12, CLDND1, CLIC4, CLK1, CNN2, COMMD6, COMT, COP1, CORO1A, CORO1B, COTL1, COX14, COX5B, COX6B1, COX7A2L, COX7C, COXFA4, COXFA4L3, CRADD, CREB5, CREM, CRIP1, CROCC, CRTAP, CSF1, CSF1R, CSF2, CSK, CSNK1A1, CSRNP1, CSTA, CTNNB1, CTSC, CTSH, CTSL, CUTA, CXCL1, CXCL16, CXCL2, CXCL3, CXCL5, CXCL8, CXCR3, CXCR4, CYBB, CYCS, CYTH1, DAD1, DBNDD2, DCSTAMP, DDIT3, DDIT4, DDX21, DDX3X, DDX3Y, DDX5, DECR1, DEF6, DENND5A, DHRS9, DIAPH2, DNAJA1, DNAJA4, DNAJB1, DNAJB6, DNAJC3, DNTTIP2, DOCK4, DOCK8, DOK2, DOT1L, DPYD, DPYSL2, DPYSL3, DRAM1, DSE, DST, DUSP1, DUSP2, DUSP4, DUSP5, DUSP6, DUT, DYNLT1, ECH1, EDN1, EEF1A1, EEF1B2, EGR1, EHD1, EID1, EIF1, EIF1B, EIF2S3, EIF3F, EIF3K, EIF3L, EIF4A1, EIF4A3, EIF4E, EIF4EBP1, EIF4G2, EIF5, ELF1, ELL2, ELOB, ELOC, ELOVL7, EMP1, EMP3, EPB41L3, EREG, ERN1, ERO1B, ERP29, ERRFI1, ESYT1, ETF1, ETHE1, ETS2, EVI2B, EVL, EZH2, EZR, F3, FABP3, FABP4, FABP5, FAM107B, FAM162A, FAU, FBP1, FBXO11, FCER1G, FCGR1A, FCGR3A, FDFT1, FEM1C, FER, FFAR4, FLI1, FLT1, FLT3LG, FLVCR2, FMNL2, FN1, FNBP1, FNDC3A, FNDC3B, FNIP1, FNIP2, FOS, FOSB, FOSL1, FOSL2, FOXN3, FOXO3, FUCA1, FUS, FYB1, FYN, G0S2, GAB2, GABARAP, GADD45A, GADD45B, GADD45G, GATAD2A, GBE1, GBP2, GCA, GCH1, GCHFR, GCLM, GEM, GLA, GLIPR2, GLIS3, GLRX, GLUL, GMFG, GNAI2, GNG10, GPAT3, GPBP1, GPCPD1, GPD1, GPR132, GPSM3, GRAMD1A, GRK2, GRN, GRPEL1, GSTA1, GSTK1, GSTP1, GYPC, GZMA, GZMB, H1-10, H1-4, H2AX, H3-3B, HAVCR2, HBA2, HBB, HBEGF, HCAR3, HCST, HIF1A, HIGD2A, HIPK2, HIVEP1, HIVEP2, HIVEP3, HLA-DMB, HLA-DPB1, HMGA1, HMGCS1, HMGN2, HMGN3, HMOX1, HNMT, HNRNPC, HNRNPDL, HOPX, HP, HSD17B11, HSP90AA1, HSP90AB1, HSPA1A, HSPA1B, HSPA5, HSPA6, HSPA8, HSPD1, HSPH1, ICAM1, ID2, IDH1, IDI1, IER2, IER3, IER5, IFI30, IFNGR1, IFNGR2, IFRD1, IGBP1, IL1A, IL1B, IL1RN, IL23A, IL32, IL6, IL6R, IL6ST, IL7R, IMPDH1, INF2, INHBA, INO80D, INSIG1, INTS6, IRAK2, IRF1, IRF7, ISCU, ISG15, ISG20, ITGA5, ITGAV, ITGB2, ITGB8, ITM2B, JARID2, JMJD1C, JPT1, JUN, JUNB, JUND, KAT8, KCNE3, KDM6B, KIF1B, KLF6, KLHL21, KLHL29, KMO, KPNA4, KRT19, KYNU, LAIR1, LAMTOR1, LAMTOR2, LAMTOR4, LAT, LAT2, LCK, LCN2, LCP1, LDHB, LDLR, LGALS1, LHFPL2, LIME1, LINGO1, LMNA, LONRF3, LPP, LPXN, LRP1, LRRC59, LRRFIP2, LSM2, LSM4, LSM6, LSP1, LST1, LTA4H, LTB, LY86, MACC1, MAFB, MAFF, MAFG, MAML2, MAP1LC3B, MAP2K3, MAP3K8, MAP4K3, MAP4K4, MAP4K5, MAPK6, MAPKAPK2, MARCHF1, MARCKS, MARCKSL1, MARCO, MCEMP1, MCL1, MCTP1, MDH1, MED13, METRNL, MFHAS1, MFSD12, MFSD2A, MGLL, MGST1, MGST3, MINK1, MIS18BP1, MITF, MLPH, MMP10, MMP19, MNDA, MRC1, MRPL34, MRPL57, MRPS21, MRPS34, MS4A4A, MS4A6A, MS4A7, MSANTD3, MSC, MSMB, MT-ATP6, MT-ND1, MT-ND2, MT-ND4L, MT-ND6, MT1A, MT1E, MT1F, MT1G, MT1H, MT1M, MT1X, MT2A, MTF1, MTIF3, MTLN, MUC5AC, MX1, MX2, MYADM, MYD88, MYL12A, MYL12B, MYO1E, MYO1F, NAA38, NAA50, NABP1, NACA, NAF1, NAMPT, NBN, NCF1, NCF2, NCF4, NCKAP1L, NDUFA3, NDUFAF3, NDUFB10, NDUFB3, NDUFB5, NDUFB7, NDUFC1, NDUFS3, NDUFV2, NEDD8, NEU1, NFAT5, NFE2L2, NFIL3, NFKB1, NFKB2, NFKBIA, NFKBIB, NFKBID, NFKBIZ, NHERF1, NIBAN1, NINJ1, NKG7, NMB, NOP10, NOTCH2, NPC1, NPC2, NR3C1, NR4A1, NR4A2, NR4A3, NRIP1, NRIP3, NRP1, NRP2, NUFIP2, NUMB, NUPR1, NUS1, NXF1, OASL, OGFRL1, OLR1, OPTN, OSBPL8, OSER1, OSTF1, OTUD1, OXA1L, OXNAD1, OXSR1, PAFAH1B1, PALM2AKAP2, PARVG, PBX4, PCED1B, PDCD6, PDE3B, PDE4DIP, PDE8A, PDLIM1, PDLIM2, PDLIM5, PEA15, PEAK1, PEBP1, PECAM1, PELI1, PFDN5, PGLS, PHACTR1, PHACTR2, PHLDA1, PHLDA2, PI4K2A, PID1, PIGR, PIK3R5, PIM1, PIM3, PLAUR, PLBD1, PLEK, PLEKHM1, PLEKHM2, PLEKHM3, PLIN2, PLK2, PLK3, PLPP3, PLXDC2, PMAIP1, PNP, PNPLA6, PNPLA8, PNRC1, PNRC2, PPDPF, PPIF, PPM1M, PPP1R10, PPP1R15A, PPP1R15B, PPP2CA, PPP2R2A, PPP2R3A, PRDX3, PRDX5, PRELID1, PRRG4, PSD3, PSEN1, PSMB10, PSMB8, PSMB9, PSMD11, PSMD12, PSME1, PSME4, PSMG2, PTAFR, PTGS2, PTPN1, PTPN12, PTPN18, PTPN6, PTPRCAP, PTPRE, PTPRJ, PTX3, PYCARD, PYURF, QKI, RAB10, RAB1A, RAB21, RAB31, RAB7A, RAB8B, RABGEF1, RAC2, RACK1, RALA, RAPGEF1, RAPGEF2, RAPH1, RASAL2, RASGEF1B, RASGRP3, RB1CC1, RBBP6, RBIS, RBM39, RBM47, RBM8A, RBP4, RBPJ, RCAN1, REL, RELB, RELT, RGCC, RGS1, RGS10, RGS19, RHEB, RHOU, RIOK3, RIPK2, RIT1, RND3, RNF144B, RNF19A, RNF7, RPL10, RPL10A, RPL11, RPL12, RPL14, RPL15, RPL17, RPL19, RPL22, RPL23, RPL24, RPL26, RPL28, RPL29, RPL30, RPL31, RPL32, RPL34, RPL35, RPL35A, RPL36, RPL36A, RPL37, RPL38, RPL39, RPL5, RPL6, RPL7, RPL7A, RPLP2, RPS11, RPS13, RPS14, RPS15A, RPS18, RPS23, RPS24, RPS25, RPS27A, RPS27L, RPS3, RPS3A, RPS4X, RPS4Y1, RPS5, RPS6KA3, RPS7, RPS8, RRAD, RSAD2, RSRC2, RYBP, S100A4, S100A8, SAMHD1, SAMSN1, SAP30BP, SASH1, SASH3, SAT1, SCGB1A1, SCGB3A1, SCP2, SDC2, SDC4, SDCBP, SDHD, SEC11A, SELENOH, SELENOW, SELPLG, SEMA3C, SEPTIN1, SERPINB2, SERPINB3, SERPINB9, SERPINE1, SERTAD1, SERTAD2, SESTD1, SFPQ, SFT2D1, SGK1, SGMS2, SH2D2A, SH3BGRL, SH3BP1, SH3BP5, SIK3, SIPA1L1, SIT1, SKAP1, SLC16A10, SLC25A6, SLC2A6, SLC30A1, SLC39A8, SLC3A2, SLC43A3, SLC6A6, SLC7A11, SLC7A5, SLC7A7, SLC8B1, SLC9B2, SLCO2B1, SLCO3A1, SLPI, SMCHD1, SMCO4, SMDT1, SMIM26, SMS, SNN, SNTB1, SNX10, SNX17, SNX2, SNX3, SNX8, SNX9, SOCS3, SOD2, SORT1, SPAG9, SPHK1, SPI1, SPINT2, SPN, SPOCD1, SPOCK2, SPP1, SPRED1, SPSB1, SQSTM1, SRGN, SRI, SRSF2, SRSF3, SRSF5, SRSF7, SRXN1, SSBP4, SSU72, ST3GAL1, STAC, STK10, STK17A, STMN1, STRN3, STX10, STX11, STXBP2, SUMO2, SYK, SYNGR2, SYNJ2, SYTL3, TAF10, TANK, TBC1D10C, TBC1D12, TBC1D5, TDP2, TENT5C, TEX14, TFF3, TGFB1, TGFBI, TGFBR2, TGOLN2, THBD, THEMIS2, TIAM1, TICAM1, TIMP1, TIPARP, TJP2, TKT, TLNRD1, TLR2, TM4SF19, TMBIM4, TMED5, TMEM14C, TMEM163, TMEM219, TMEM258, TMEM38B, TMSB10, TMSB4X, TNF, TNFAIP2, TNFAIP3, TNFAIP6, TNFAIP8, TNFRSF12A, TNFSF12, TNFSF14, TNFSF9, TNIK, TNIP1, TNIP3, TOM1, TOMM6, TOMM7, TOP1, TP53BP2, TP53INP2, TPRG1, TRA2B, TRAF1, TRAF3, TRAF3IP3, TRAPPC1, TRIB1, TRIO, TRIP10, TSC22D1, TSC22D2, TSC22D3, TSPO, TSPYL2, TSTD1, TTC39B, TUBA1C, TUBB, TUBB2A, TUBB4B, TUBB6, TUT1, TWF2, TXN, TXNDC17, TXNIP, TXNRD1, TYROBP, UAP1, UBA52, UBAP1, UBB, UBC, UBE2D1, UBE2E1, UBE2H, UBE2R2, UBE2S, UBE3A, UBTD2, UCP2, UGCG, UPP1, UQCR10, UQCR11, UQCRB, USP12, VAMP8, VASH1, VCAN, VPS28, VPS29, VPS37B, VSIG4, WAS, WFDC2, WTAP, YME1L1, YWHAH, YWHAQ, ZBTB20, ZBTB43, ZC3H12A, ZC3HAV1, ZEB2, ZFAND2A, ZFAND3, ZFAND5, ZFP36, ZFX, ZFYVE16, ZHX2, ZNF267, ZNF524, ZNF683, ZNF800, ZNFX1, ZSWIM6
